Paper: PMC10199155
Gene lists read by software from the paper's tables and supplementary files (Rummagene). Names were converted to human gene symbols, whatever the organism studied; row order is not kept.

Column: 12672_2023_Article_687.nxml--Target_of_miRNA
Caption: cells from breast cancer patients, Qi et al. found that circ_0072995 binds competitively to miR-1**4**  circRNA regulates glycolytic enzymes and pathways in breast cancer cells by acting as “miRNA sponges”HIF-1αHK2HMGA1LDHAPFKFB2SKA2SHMT2GLUT1ALX4
Genes (8): ALX4, HK2, HMGA1, LDHA, PFKFB2, SHMT2, SKA2, SLC2A1
